Gene lists read by software from the paper's tables and supplementary files (Rummagene). Names were converted to human gene symbols, whatever the organism studied; row order is not kept.

Genes (140): CDO1, EXOC7, SDR42E2, SLC9A8, RASGRP3, TNS1, TNC, CSRP2, CDC23, SLC7A2, GRIK4, EEF2KMT, SH2D3C, FHL1, PITX2, WDR90, TMC5, ATP13A4, DYSF, SLC7A3, INCENP, VEGFD, AKT3, EPSTI1, KLHDC8B, MAN2A2, HOXC6, PTK7, HLF, AFAP1L1, VIL1, SPATA2L, CLK4, RGS11, COL5A1, MPP4, ATRIP, FHL5, ZBTB16, AKAP12, FAAP100, SLC11A1, PON2, PTPRG, ALDOB, WDR6, ACOT8, RASA4, PLCD3, IFIT5, RAB3IL1, FGR, CRISPLD2, EGFL7, CLK3, HOXC10, ZNF821, CYP11A1, IFI6, TRAFD1, SEC16B, HOXA9, SEMA3G, TBL1XR1, ZNF692, NDUFS5, PGC, GGA3, AZIN2, CACNA2D3, FNBP4, TRIM54, ARAP3, ENG, FKBP5, MPEG1, TRABD2B, MX1, OASL, RTN4IP1, NCKIPSD, RASL11A, FHL2, VPS25, MST1R, SFSWAP, RASSF1, NR3C1, HOXC5, TRNT1, CCDC61, ARHGAP25, MAPK12, EBF3, FMO3, DHX58, ACOT9, ACTG2, RBM10, FAM204A, RNF213, SERPINI1, PHGDH, ENTPD8, PSCA, RASGEF1A, SHROOM4, CPAP, MYL9, CPN1, BAP1, TARBP1, IRF7, MYO1A, MSTO1, HSPBAP1, GPATCH8, KIF9, MT-ND6, DBNDD2, RBPMS2, HOXC9, CMSS1, TCIRG1, PARD3B, HMGXB4, ATP13A5, COMMD1, COL12A1, TTI2, PDLIM7, PALM, TENM2, SETD6, CABP2, TUBB6, MTSS2, CSTA, IFI27L1, CFAP65
Column: 41598_2023_34955_MOESM2_ESM.xlsx-Table_S3-Unnamed_1
Caption: genes were found to be significantly upregulated, and 237 were significantly downregulated. Supplementary Table **S3**  Supplementary Tables

Genes (193): SPPL2A, HMCN1, AMIGO2, NME5, CLDN23, RSPH1, CD9, TAGAP, SLC35B1, TMEM38B, PIGR, EMP1, USH1C, MOSPD2, SLC23A1, GALNT3, AVL9, KRT19, MARCKS, TMEM50B, KCNJ15, TMEM45B, HS3ST1, ANOS1, CFC1, LAPTM4A, EDN2, FAM20C, AGA, CXCL12, KLHL42, EMB, LY86, CACHD1, SARAF, SRD5A3, PIK3IP1, CD3D, TXNDC5, TMED7, LGR5, SLC71A2, C1orf115, ENKUR, KRT80, KIDINS220, AGR2, TSPAN15, CLGN, THBS1, MCAM, TMEM41B, TMEM200C, RASL10A, PTPRC, HPGD, MDK, VCAN, WIF1, H1-10, CYYR1, EPB41L5, DUT, PTPRK, ETV5, P3H4, CD24, RICTOR, DDR1, DNER, CXCL14, CFAP161, C4BPA, ETS2, CMTM8, SLC12A2, MAL2, PFKFB2, OCLN, SORL1, SCIN, CD82, RNF128, EEF1A2, CISD2, CD3E, NRSN1, ZSWIM8, MAN1A1, WLS, FBXL2, AMFR, DCAF17, SRPRB, WBP2, TMEM18, SNTN, TMPRSS4, FRK, TF, F2RL1, ORM1, FOXG1, CLDN10, SMOC2, FOLR1, KLHL14, HSD11B1L, GNS, FAM3D, MPZL2, CELSR1, KIFC1, JUN, PTN, CLDN1, LRIG3, DACH2, CTSV, CFAP99, ZRANB1, SLC39A8, DAG1, ABHD17C, ATP2A2, PACRG, LUM, DCDC2, TNFRSF21, ZNF800, TXNDC12, ADGRG2, JCHAIN, AK7, UNC79, HSPA2, GJA1, JAG1, RHPN2, TSPAN16, PPP4R4, SAXO2, NME1, TMEM129, CYB561, EMP2, LPAR4, EFCAB11, SDC1, TARP, KRT7, PKN2, DHRS7B, SAR1B, IRF6, APCDD1, KDM4C, MACIR, FGFR3, ERO1A, SDC4, CTSC, CCR5, LRP12, KDELR2, LLGL2, PEX11G, TSPAN13, NPTX2, APLP2, FSHR, FZD3, EPHX1, CRHBP, RP2, DYDC1, KCNN2, SCAMP2, ECRG4, WDFY1, IQUB, POF1B, SRPRA, RELN, APOD, SPTBN1, EDARADD, SDF2L1, PLPP3, GJB3, GAS6, EZR, TMEM150C
Column: 41598_2023_34955_MOESM2_ESM.xlsx-Table_S4-Unnamed_1
Caption: genes were found to be significantly upregulated, and 237 were significantly downregulated. Supplementary Table **S3**  Supplementary Tables

Genes (333): FOXG1, ZRANB1, TMC5, WDFY1, APOD, KRT19, ENTPD8, TMEM38B, JCHAIN, EPSTI1, SMOC2, CYYR1, TUBB6, ANOS1, CD3E, DNER, SCIN, SLC39A8, AZIN2, RSPH1, NR3C1, FKBP5, MAPK12, COL5A1, DCDC2, MAN2A2, PTPRC, MCAM, EFCAB11, SEC16B, CDO1, DCAF17, H1-10, CDC23, PKN2, HLF, CMSS1, KIF9, JUN, KCNN2, AFAP1L1, CYB561, EDN2, CACHD1, MPZL2, TNFRSF21, FBXL2, FAM3D, PTPRG, SLC35B1, LRIG3, SDF2L1, IQUB, NCKIPSD, EDARADD, SEMA3G, RBPMS2, APLP2, ZSWIM8, TSPAN16, FZD3, WDR90, MPEG1, ARHGAP25, SRPRA, ATP13A4, POF1B, FAAP100, PARD3B, SLC71A2, RP2, TMEM200C, EEF1A2, OCLN, PTN, KCNJ15, TBL1XR1, AGA, RGS11, PTK7, KLHL14, AGR2, CXCL12, DUT, TARBP1, HOXC5, AKT3, COMMD1, RASL10A, ZNF800, PSCA, IRF6, MYL9, MDK, FHL2, P3H4, CMTM8, KLHL42, CLDN10, CFAP65, CCR5, MACIR, PLPP3, SDC1, KRT7, C4BPA, MAL2, RTN4IP1, AMFR, RELN, SCAMP2, NME1, RBM10, TRAFD1, SNTN, ORM1, CLK4, ECRG4, RAB3IL1, RASGRP3, NPTX2, AVL9, MOSPD2, ABHD17C, FAM204A, VIL1, FNBP4, LUM, PITX2, ZBTB16, PLCD3, PPP4R4, AK7, PACRG, KDM4C, CLGN, TMEM50B, CSTA, APCDD1, DHX58, TMPRSS4, SERPINI1, MT-ND6, INCENP, MX1, RASGEF1A, FGFR3, DDR1, SLC9A8, HSPA2, IFIT5, EPHX1, ARAP3, GAS6, FHL5, SLC23A1, TAGAP, RNF213, ALDOB, GNS, WIF1, TMEM129, ACOT9, OASL, ZNF821, ACTG2, SARAF, TRABD2B, HS3ST1, CPAP, THBS1, TMEM18, PDLIM7, NRSN1, SDR42E2, LY86, RNF128, ETS2, TXNDC12, LGR5, PHGDH, CLDN23, CFAP99, CYP11A1, MAN1A1, CD24, F2RL1, ATP13A5, CABP2, MTSS2, PALM, DYSF, RHPN2, CFAP161, FRK, GPATCH8, GJA1, SPTBN1, FMO3, ATP2A2, FHL1, PFKFB2, FGR, SLC11A1, ZNF692, SLC12A2, SAXO2, CFC1, MST1R, TMED7, TXNDC5, TMEM41B, UNC79, AMIGO2, TTI2, FAM20C, KIDINS220, EMP1, AKAP12, HOXA9, GALNT3, EXOC7, SDC4, CELSR1, EPB41L5, HOXC9, PIGR, PIK3IP1, MARCKS, C1orf115, CISD2, KIFC1, SRD5A3, VEGFD, ETV5, CCDC61, CPN1, CLK3, HSD11B1L, TMEM45B, ADGRG2, DYDC1, ATRIP, LLGL2, CSRP2, COL12A1, CACNA2D3, IFI27L1, TSPAN13, SLC7A3, LPAR4, ENKUR, TNC, TMEM150C, RASSF1, DAG1, HPGD, EMB, WLS, PON2, SFSWAP, TCIRG1, MYO1A, CD3D, CLDN1, NME5, FSHR, TARP, TSPAN15, WBP2, ACOT8, CD9, SAR1B, HMCN1, TF, BAP1, LAPTM4A, MPP4, CXCL14, CRISPLD2, ERO1A, SH2D3C, NDUFS5, VCAN, SHROOM4, WDR6, DACH2, HOXC6, HOXC10, TRIM54, SPATA2L, SPPL2A, VPS25, KLHDC8B, RASA4, EZR, CTSV, JAG1, TRNT1, EBF3, SORL1, GGA3, CD82, LRP12, PTPRK, CRHBP, HSPBAP1, PEX11G, EGFL7, SETD6, DHRS7B, GRIK4, USH1C, KRT80, SRPRB, GJB3, CTSC, HMGXB4, TNS1, PGC, ENG, RICTOR, DBNDD2, KDELR2, RASL11A, IFI6, EMP2, EEF2KMT, IRF7, MSTO1, SLC7A2, TENM2, FOLR1
Column: 41598_2023_34955_MOESM5_ESM.xlsx-Table_S8-Unnamed_1
Caption: the raw data of differential expressed genes are provided in Supplementary Tables S6, S7, **S8**  Supplementary Table S8

Genes (5): DHX58, IRF7, IFIT5, MX1, EPSTI1
Column: 41598_2023_34955_MOESM8_ESM.xlsx-Table_S13-Table_S13
Caption: h. The detailed results of the functional module analysis are provided in Supplementary Tables **S12–S20**  Supplementary Tables

Genes (5): IRF7, MX1, IFIT5, EPSTI1, OASL
Column: 41598_2023_34955_MOESM8_ESM.xlsx-Table_S13-Unnamed_2
Caption: h. The detailed results of the functional module analysis are provided in Supplementary Tables **S12–S20**  Supplementary Tables

Genes (5): CD3D, JCHAIN, MPEG1, PTPRC, FRK
Column: 41598_2023_34955_MOESM8_ESM.xlsx-Table_S14-Unnamed_2
Caption: h. The detailed results of the functional module analysis are provided in Supplementary Tables **S12–S20**  Supplementary Tables

Genes (14): MDK, AKT3, SDC1, HSPA2, ENTPD8, JUN, CXCL12, ENG, TNC, THBS1, ORM1, CD9, FOXG1, SDC4
Column: 41598_2023_34955_MOESM8_ESM.xlsx-Table_S15-Table_S15
Caption: h. The detailed results of the functional module analysis are provided in Supplementary Tables **S12–S20**  Supplementary Tables

Genes (14): SDC4, PIGR, ORM1, HSPA2, TNC, JUN, MCAM, SDC1, MDK, ENG, THBS1, NR3C1, VCAN, CXCL12
Column: 41598_2023_34955_MOESM8_ESM.xlsx-Table_S15-Unnamed_2
Caption: h. The detailed results of the functional module analysis are provided in Supplementary Tables **S12–S20**  Supplementary Tables

Genes (159): GAS6, SDC4, HLF, AMFR, FZD3, P3H4, PTN, HS3ST1, PTK7, PTPRG, ORM1, ETV5, AKAP12, KIDINS220, ARAP3, SLC35B1, CLK3, JUN, EZR, KDELR2, SEC16B, PACRG, HOXC6, CCDC61, TRAFD1, CMSS1, MYL9, CELSR1, AK7, SLC9A8, CD9, ACTA2, VEGFD, CYP11A1, CFC1B, COL5A1, SLC11A1, C4BPA, MCAM, MAL2, AKT3, ANKRD2, HMCN1, FOLR1, CFAP65, SDC1, JCHAIN, CD82, MAPK12, NME5, DHX58, LGALS12, RSPH1, ATRIP, ENKUR, IRF6, ALDOB, ATP13A4, GJA1, LPAR4, EDARADD, TMEM41B, OASL, PKN2, RELN, CLDN10, PDLIM7, DACH2, ETS2, CLGN, CSRP2, MST1R, DAG1, MT-ND6, TSPAN13, CTSC, NCKIPSD, ATP13A5, KCNJ15, LAPTM4A, DCDC2, CACNA2D3, FSHR, LLGL2, LGR5, ENTPD8, MPP4, PIK3IP1, IFIT5, DNER, LY86, FGR, CCR5, MPEG1, FOXG1, LRP12, F2RL1, PTPRC, FBXL2, EXOC7, EPSTI1, FAM204A, CABP2, DUT, MDK, ENG, GGA3, SDF2L1, CD3E, CISD2, CMTM8, FHL2, GNAT1, IRF7, CPAP, ERO1A, COL12A1, CLK4, KIFC1, APLP2, MX1, MAN1A1, JAG1, HSD11B1L, CRISPLD2, CRHBP, TNC, HSPA2, CXCL12, FKBP5, DHRS7B, FRK, ATP2A2, INCENP, CSTA, CD3D, CYB561, EPB41L5, DYSF, HOXC10, EEF1A2, FGFR3, EFCAB11, SPPL2A, EEF2KMT, COMMD1, ACOT8, AGR2, MOSPD2, CLDN1, BFSP2, SRPRA, IQUB, LUM, LRIG3, NME1, SAR1B, BAP1, THBS1
Column: 41598_2023_34955_MOESM9_ESM.xlsx-Table_S21-Unnamed_0
Caption: the network, clicked the “Export” option, downloaded the file in TSV format (Supplementary Table **S21**)  Supplementary Table S21

Genes (169): ENKUR, DCAF17, LUM, LLGL2, COL5A1, TF, VIL1, WIF1, PTPRG, VEGFD, CLDN10, ORM1, TXNDC5, MYO1A, NDUFS5, KIFC1, PEX11G, MST1R, PGC, TSPAN15, PHGDH, FAAP100, FSHR, SCAMP2, PTPRK, KLHL42, IQUB, SLC35B1, PITX2, RNF213, FKBP5, JUN, SDC1, CD82, NCKIPSD, ERO1A, IRF6, MDK, VCAN, THBS1, CFC1B, OCLN, CLK4, TCIRG1, MYL9, RELN, RICTOR, TMEM108, SERPINI1, SDC4, PTK7, SCIN, PARD3B, DAG1, SEMA3G, HSPA2, TMEM200C, SLC12A2, KIF9, HOGA1, PKN2, CXCL14, CFAP65, LRIG3, LY86, SLC39A8, USH1C, KDELR2, ZNF692, TMEM18, TUBB6, LGR5, RP2, JCHAIN, ACOT9, FHL1, FZD3, KCNN2, CD3E, FRK, NPTX2, RHPN2, SDF2L1, MX1, CMTM8, DUT, MARCKSL1, GNAT1, PACRG, HOXC6, MAN2A2, SFSWAP, RAP2B, MPEG1, MAPK12, RASGRP3, CD3D, PTPRC, NR3C1, HPGD, GJB3, TXNDC12, TNC, MCAM, TARBP1, OASL, SLC11A1, CACHD1, EZR, SNTN, FOLR1, TMED7, SRPRA, SRPRB, IFIT5, PIK3IP1, SPTBN1, CTSV, TMEM45B, TBL1XR1, GPATCH8, TAGAP, PTN, GJA1, NME1, HOXC9, RSPH1, ANOS1, ENG, ENTPD8, CSRP2, SRD5A3, PDLIM7, FHL2, POF1B, RGS11, NRSN1, TMEM129, MPZL2, RASL11A, HMGXB4, CLGN, IRF7, TMEM38B, CXCL12, CLDN1, SMOC2, EPSTI1, PIGR, SORL1, RAB3IL1, TNFRSF21, WDR90, SEC16B, ZRANB1, EEF1A2, DYSF, SEMA3F, PFKFB2, TRAFD1, SAR1B, FGR, DHRS7B, TSPAN13, HMCN1, EMB, NME5, JAG1, TENM2
Column: 41598_2023_34955_MOESM9_ESM.xlsx-Table_S21-Unnamed_1
Caption: the network, clicked the “Export” option, downloaded the file in TSV format (Supplementary Table **S21**)  Supplementary Table S21

Paper: PMC10226025
